Paper: PMC11489918
Gene lists read by software from the paper's tables and supplementary files (Rummagene). Names were converted to human gene symbols, whatever the organism studied; row order is not kept.

Column: sj-docx-1-chp-10.1177_2515690X241291381.docx-1-Target_Gene
Genes (265): ABCG1, ABCG2, ABI1, ACACA, ACHE, ACP3, ADH1A, ADH1B, ADH1C, ADRA1A, ADRA1B, ADRA1D, ADRA2A, ADRA2B, ADRA2C, ADRB1, ADRB2, AHR, AHSA1, AKR1B10, AKT1, ALOX12, ALOX5, APOD, AR, BAX, BBC3, BCL2, BCL2L1, BDNF, BIRC5, BIRC7, CA2, CACNA1S, CACNA2D1, CASP3, CASP8, CASP9, CAT, CAV1, CCK, CCL2, CCNB1, CCND1, CD36, CD40LG, CDK1, CDK2, CDK4, CDK7, CDKN1A, CETP, CHEK1, CHEK2, CHRM1, CHRM2, CHRM3, CHRM4, CHRM5, CHRNA2, CHRNA7, CHUK, CITED1, CLDN4, COL1A1, COL3A1, CORO7, CRP, CTRB1, CTSD, CXCL10, CXCL11, CXCL2, CXCL8, CYCS, CYP19A1, CYP1A1, CYP1A2, CYP1B1, CYP2B6, CYP2C9, CYP3A4, DCAF5, DIO1, DNPEP, DPEP1, DPP4, DRD1, DRD3, DRD5, DUOX2, E2F1, E2F2, EDN1, EGF, EGFR, EGLN1, EIF6, ELK1, ENPEP, ERBB2, ERBB3, ESR1, ESR2, F10, F2, F3, F7, FABP1, FABP5, FASLG, FASN, FOS, FOSL1, FOSL2, GABRA1, GABRA2, GABRA3, GABRA5, GABRA6, GAP43, GCG, GJA1, GRIA2, GSK3B, GSTM1, GSTM2, GSTP1, HAS2, HERC1, HIF1A, HK2, HMGCR, HMOX1, HSF1, HSPA5, HSPB1, HTR2A, HTR2C, HTR3A, ICAM1, IFNG, IGF1R, IGF2, IGFBP3, IL10, IL1A, IL1B, IL2, IL4, IL6, INSR, IRF1, ISYNA1, JUN, KCNH2, KCNMA1, KDR, LPL, LTA4H, LYZ, MAOA, MAOB, MAP2, MAPK1, MAPK10, MAPK14, MGAM, MMP1, MMP2, MMP3, MMP9, MPO, MYC, NAPRT, NCF1, NCOA1, NCOA2, NFATC1, NFE2L2, NFKBIA, NKX3-1, NOS2, NOS3, NOX5, NPEPPS, NPTXR, NQO1, NR1I2, NR1I3, NR3C1, NR3C2, NTRK2, ODC1, OPRD1, OPRM1, PCOLCE, PDE10A, PDE1C, PDE3A, PDX1, PGR, PIK3CG, PIM1, PKIA, PLAT, PLAU, PLG, PON1, POR, PPARA, PPARD, PPARG, PRKACA, PRKCA, PRKCB, PRKCD, PRSS1, PRSS3, PSMD3, PTEN, PTGER3, PTGS1, PTGS2, PTPN1, PYGM, PYY, RAF1, RASA1, RASSF1, RB1, RBP2, RELA, RUNX1T1, RUNX2, RXRA, RXRB, SCD, SCN5A, SELE, SERPINE1, SLC2A2, SLC2A4, SLC6A2, SLC6A3, SLC6A4, SOAT1, SOD1, SPP1, STAT1, SULT1E1, TDRD7, TEP1, TGFB1, THBD, TNF, TOP1, TOP2A, TP53, TRPV1, UCP2, UCP3, VCAM1, VEGFA, XDH
